Paper: PMC7406566
Source: Rummagene, which extracts columns of genes from supplementary tables. Genes are given as human symbols even where the study used another organism, and not in the table's order.

Column: fendo-11-00453.nxml--Acronym
Caption: mentioned throughout the whole text is presented with their proper nomenclature and role in **Table 1**  Genes studied in relation to BPA exposure and male reproductive system alterationsDNMT3ADNMT3BERαH19IGF2StARP450sccCYP17A13β-HSDEXPO5DICERDROSHAAGO2DNMT3LH3K9H3K4DNMT1H3K9Me3H3K27Me3H3K9Me1H3K9Me2MYBPHPRKCDIGF2RG9aGNMTTETLINE-1ACHEH3K27H4K12SIRT1ERβCAV-1PEG3SLC12A2PDE4D4HPCAL1MBD2GPCR14PDGFRαPLCβ3NSBP1HMGN5PITX3WNT10BPAQR4SOX2CHST14TPD52CREB3L4EZH2UHRF1BCRPTGS2TIMP3ZMYDN10GSTP1LOXMGMTNEUROGTSC2PDLIM4PYCARDKDM5BNSD1
Genes (39): ACHE, AGO2, BCR, CHST14, CREB3L4, CYP17A1, DNMT1, DNMT3A, DNMT3B, DNMT3L, DROSHA, EZH2, GNMT, GSTP1, HMGN5, HPCAL1, IGF2, IGF2R, KDM5B, LOX, MBD2, MGMT, MYBPH, NSD1, PAQR4, PDLIM4, PEG3, PITX3, PRKCD, PTGS2, PYCARD, SIRT1, SLC12A2, SOX2, TIMP3, TPD52, TSC2, UHRF1, WNT10B
